Paper: PMC13801647
Gene lists read by software from the paper's tables and supplementary files (Rummagene). Names were converted to human gene symbols, whatever the organism studied; row order is not kept.

Column: sciadv.aei2407_sm.pdf-2-Unnamed_0
Genes (5): IGFBP3, SPINT2, CREB3L4, CHMP2B, EIF4B
